Paper: PMC11570532
Gene lists read by software from the paper's tables and supplementary files (Rummagene). Names were converted to human gene symbols, whatever the organism studied; row order is not kept.

Column: jir-17-8799.nxml-Table_1-Genes
Genes (10): ABCA2, BCL6, FCGR1A, GAPDH, GATA2, GBP1, GZMA, HP, LTF, PRDM1
